Gene lists read by software from the paper's tables and supplementary files (Rummagene). Names were converted to human gene symbols, whatever the organism studied; row order is not kept.

Genes (469): KLRC4, STAB1, XCL1, RORC, TGFB3, IFI27, IER3, HMMR, ITGAM, IL22, MMP12, HNF1A, TNFRSF4, HLA-A, MARCKS, ANGPT2, MARCKSL1, TNFSF12, HLA-DQA1, CD93, IKZF3, PLAC8, CCR6, IL18RAP, CXCL12, BTLA, COTL1, SGK1, PRDM1, VAMP8, STAT4, F5, GZMK, PMCH, ALOX5AP, RRAS, S1PR1, LAIR2, GAL, SELPLG, BCL11B, HLA-DMA, MS4A6A, ICAM1, CHI3L2, IL1R2, ANXA1, CXCL6, CTSL, SLC2A1, AURKB, TUBA1B, FCGR3B, CXCR6, CST3, RUNX3, TK1, LCK, CNOT2, IKZF2, TNF, IL2RB, LST1, ZBED2, IL6, CCR8, IL18, S100A12, CXCL11, IL12A, CD48, AP1S2, HLA-DRB3, CCL13, ZBTB16, CX3CR1, HLA-DRB1, KLRB1, ASGR2, C1QC, CCL5, EMB, FOXO1, LYN, BCL6, FOXP3, CD6, APOBEC3A, PIK3IP1, RHOC, IL7R, IL4R, SLAMF1, FCGR1A, CD69, CCL7, SOD1, TNFRSF25, IL9R, CMTM2, CCL3, FMNL2, TLR2, CD163, TIGIT, CD7, CD3E, MT2A, BASP1, FOXO3, LGALS9, CASP4, FCGR3A, TLR9, ENO1, CXCL9, HCK, OAS1, PLSCR1, HLA-DPA1, TET2, TYMS, IL21, NT5E, CXCR5, IL17F, BIN2, NAMPT, DEFA3, CCND2, S100A8, KLF4, ZAP70, PDK1, GZMA, LILRB4, DPP4, KIT, TEK, CCR1, FAM110A, ITGAL, CD44, BCL2A1, LRRC32, CXCL1, IL23R, MAP4K1, FYB1, CSF2, NAIP, TNFRSF10C, MGLL, IL1A, VCAN, MNDA, ISG15, LEF1, CASP3, LAG3, GIMAP2, SRGN, SLC16A3, PTGDR2, FCN1, IL10RB, KLRG1, HLA-C, UBE2C, NCR1, TXK, TREM1, ITGAE, CFLAR, CD4, GNLY, CXCR1, CD2, SLC2A3, CCR5, LAT, ALDOA, FYN, CSF2RB, IL4, CDKN1C, CTSS, CD8A, VEGFA, QPCT, HLA-DMB, IL2, CCR2, C1QB, STAT6, AIF1, IL36G, CD38, CCR10, CD28, LGALS1, DUSP4, GIMAP5, CCL23, EGR1, HLA-DRA, CCL2, CCR9, TNFRSF1B, CBLB, FOXP1, HGF, CD1C, HLA-DQB1, CLEC4E, FCGR2A, S100A9, PGLYRP1, LGALS3, CD5, CCR7, CD8B, MAFB, C1QA, PAWR, PROK2, STAT5A, MKI67, CD24, GPR183, CD300A, NCR3, PHLDA2, CYBB, STAT3, JUNB, PADI4, ADA, IFITM3, CST7, TRIB2, IFITM1, SAT1, GZMB, CD70, LTA, MYO18A, KLRK1, IL10, FOSB, PGK1, TYROBP, TGFB1, B3GAT1, EOMES, TBX21, CXCL13, GIMAP7, SLC25A37, CXCL2, IL15RA, ANXA5, CCL19, MICA, WARS1, IL9, LILRA2, IL12RB2, G0S2, CTLA4, ITGB2, IFNG, CD79B, GATA3, CCL17, KLRC3, LTB, GZMM, CX3CL1, IL13, ALDH2, IRF8, CAMP, HMOX1, CD40LG, PLEK, CD3G, HIF1A, NR4A2, H2BC7, SPOCK2, CD83, MGST1, DENND5A, CTSW, KIR3DL1, NFKBIA, CSF1, IL6R, CCL4, CPT1A, LITAF, CXCR4, ARL4C, CD160, RORA, LIF, ITGAX, VSIR, KLRC1, IFIT3, PDCD1LG2, IL12RB1, IER5, IL31, RNASE6, MTSS1, FGR, TIMP1, CXCR2, BCL2, CCR3, SPP1, PTX3, CSF3, PTTG2, TOP2A, IL17A, LCN2, FPR1, G6PD, CXCL8, CD27, HLA-DPB1, OLFM4, DUSP2, LYPD2, GHR, TRAT1, PRF1, SEMA7A, ENTPD1, LDHA, CD36, MXD1, CRTAM, CD274, GLG1, CD247, MS4A7, IL2RA, GAPDH, SNX10, TCF7, PTGER1, ITGA4, LAP3, IRF4, IL3RA, NR4A1, CCL18, CD52, CSF1R, LAT2, BTG1, TNFRSF8, VNN2, CTSC, IL1R1, CCL1, LTF, IL32, CASP8, LYZ, CXCR3, FCER1G, CCL8, ADGRE2, IFI6, CD9, BAX, IL15, BAG3, CLEC10A, MYADM, CLEC2D, NINJ2, PYCR1, TNFRSF18, KLRF1, CDKN1A, EGR3, TNFSF14, MX1, AIM2, ICOSLG, CCL20, CLEC7A, TSPAN32, DNMT3A, ITK, PECAM1, IFNGR1, IFITM2, CLC, CCNB1, STAT1, TNFRSF12A, IL18R1, MICB, TOX, APOBEC3G, HMGB2, ANGPT1, IL7, RNASE2, CRISPLD2, NR4A3, CXCL16, SELL, F13A1, PGF, ICOS, TNFAIP3, FOSL1, PDCD1, NOS3, CXCL10, CKB, CD3D, IL25, NKG7, GZMH, LAMP3, IL3, CSF3R, DUSP6, PERP, MYC, FOS, RARA, ADGRE5, MMP7, CCR4, C3AR1, FASLG, HAVCR2, CPVL, CXCL5, CD244, PHACTR1, PDGFB, DUSP1, DEFA4, IL1B, TCF7L2, FBXO22, IL4I1, GPI, ZNF683, PASK, TNFRSF9, FAS, IL24, JUN, IL5, IL33, TNFSF10, EGF
Column: Table1.xlsx-1_Targeted_gene_panel-gene_symbol

Genes (139): LEF1, CXCR6, ZBTB16, PECAM1, CTSS, GIMAP5, LAT2, F5, NT5E, SLC2A3, LGALS3, PRDM1, IL10, TYROBP, GZMH, SGK1, PRF1, IL2RA, ADGRE5, NR4A3, TCF7, CCR7, DPP4, CTLA4, LTB, CRTAM, CXCR4, CD6, KLRF1, TOX, LAG3, JUN, KIR3DL1, NKG7, CDKN1A, CD8B, KLRG1, TBX21, CD5, RORA, BCL11B, DENND5A, IL18RAP, IL4R, FOXP3, LAIR2, KLRC3, ITGAE, FCGR3A, GZMB, COTL1, ANXA5, JUNB, ITGB2, MYC, PLEK, IL23R, TNFRSF25, AIF1, IKZF2, GIMAP7, CCL4, TSPAN32, CCL5, BIN2, PDK1, TNFAIP3, MARCKSL1, CD52, LYN, IFITM3, ITGA4, DUSP2, IL18R1, LGALS1, IL32, CD4, CD160, PIK3IP1, FAS, TRIB2, GIMAP2, ZNF683, FYB1, BAG3, ITGAX, BCL2, KLRB1, CXCR3, ITGAM, CD69, NFKBIA, NCR3, TIMP1, GPR183, NR4A2, TRAT1, HAVCR2, FOSB, KLRC1, NAMPT, GNLY, TNFSF10, PASK, S1PR1, GZMK, IFNG, CCR5, GZMA, CD8A, CCL3, DUSP4, GAPDH, MT2A, ANXA1, TNFRSF1B, TIGIT, ALOX5AP, KLRK1, SLAMF1, IER5, CD7, RORC, FOS, ICOS, SELL, GATA3, CD44, CST7, CD28, SRGN, B3GAT1, FCER1G, SLC25A37, CD244, DUSP1, CD2, CX3CR1, TXK
Column: Table1.xlsx-3_Clusters-top_genes-gene

Genes (145): CD8A, CCR7, SELPLG, SLC25A37, LEF1, COTL1, LST1, BTG1, TBX21, RORC, CCL5, LTB, SLC2A1, TXK, DENND5A, CXCR5, ARL4C, JUN, CD27, KLRB1, GZMB, ZNF683, ADGRE5, KLRC1, BCL2A1, IER5, SAT1, FCGR2A, ITGB2, IL23R, TYROBP, SLC2A3, NKG7, CXCR6, APOBEC3G, ITK, GAPDH, TCF7, CXCR4, IL18RAP, GPR183, DUSP1, KLRC3, ENO1, ICOS, ALDOA, GZMK, CTSW, PECAM1, DPP4, BIN2, NFKBIA, CCR2, KLRG1, B3GAT1, KLRK1, GIMAP2, TIMP1, GZMA, CD6, CST7, FASLG, CD48, FCGR3A, CD4, IL32, NAMPT, LAT2, BCL11B, SLAMF1, IFITM1, MYC, IL4R, CD3G, IL7R, SPOCK2, ITGA4, BCL2, CD160, FOS, S1PR1, PIK3IP1, IL18R1, AIF1, LYN, ITGAX, NCR3, JUNB, FCGR3B, PASK, CTLA4, TNFRSF25, TRIB2, KLRF1, CXCL16, DUSP2, CCL4, CD52, CD44, LGALS3, CTSC, CD28, CD244, GNLY, ALOX5AP, TNFAIP3, PLEK, CD3E, PROK2, GZMH, CXCR3, CD300A, ITGAL, TNFRSF1B, LAIR2, FYB1, ITGAM, MT2A, FGR, CD8B, PRF1, DUSP4, CD5, SELL, LCK, KLRC4, MAP4K1, SGK1, TOP2A, KIR3DL1, NR4A2, FYN, ZBTB16, CD38, SOD1, TRAT1, LAMP3, STAT6, GIMAP5, IFITM2, CX3CR1, LGALS1, RHOC, EMB, CD69
Column: Table1.xlsx-4_gzmk_vs_gzmb_cx3cr1_DEGs-gene

Genes (51): APOBEC3G, CD8A, CXCR4, IL32, LTB, TCF7, CST7, CD52, GZMB, CCL5, ZNF683, CX3CR1, LAG3, MT2A, CD8B, GZMK, CTSC, ITGB2, PLEK, PRF1, GZMH, TRAT1, KLRB1, CCL4, KLRG1, LEF1, LGALS1, IL7R, CTSW, TBX21, BIN2, GAPDH, LITAF, CD27, ANXA1, IFITM2, CD3E, CD3G, GZMA, COTL1, GNLY, FGR, FCGR3A, CD2, GZMM, NKG7, CD7, BTG1, JUNB, CD3D, SRGN
Column: Table1.xlsx-5_ZNF683-high_signature-genes

Genes (13): GZMA, CD83, IL10, PTN, IL12RB1, CXCL13, CD28, ICOSLG, HGF, FGF2, EGF, NOS3, CRTAM
Column: Table1.xlsx-8_BP_Olink_proteins-Gene

Genes (17): CXCL13, ICOSLG, IL10, CSF1, HGF, CRTAM, IL12RB1, FGF2, GZMA, CD83, CXCL5, PTN, ANGPT1, CD28, NOS3, EGF, CD40LG
Column: Table1.xlsx-9_Olink-CD8_TIM3_cor-Assay

Paper: PMC13538086
